Paper: PMC8859917
Source: Rummagene, which extracts columns of genes from supplementary tables. Genes are given as human symbols even where the study used another organism, and not in the table's order.

Column: supplementary_table_2.xlsx-Common_140-80-Unnamed_9; supplementary_table_2.xlsx-Common_gene_140-80-Unnamed_20
Caption: Supplementary Table 2
Genes (17): POSTN, PPP1R15B, HLA-B, IGFBPL1, ZNF24, TBC1D31, HLA-A, TFF2, PTGER3, GJB6, CALHM6, GNPTAB, IGF1R, ARPC3, MYD88, RNF144A, SOHLH1

Column: supplementary_table_2.xlsx-Common_gene_140-80-Unnamed_13
Caption: Supplementary Table 2
Genes (16): PPP1R15B, PTGER3, HLA-B, ZNF24, CALHM6, ARPC3, HLA-A, IGFBPL1, POSTN, IGF1R, RNF144A, GJB6, SOHLH1, GNPTAB, MT-CO2, MYD88

Column: supplementary_table_2.xlsx-Common_gene_140-80-Unnamed_17
Caption: Supplementary Table 2
Genes (7): ARPC3, TFF2, SOHLH1, PTGER3, IGF1R, POSTN, TBC1D31

Column: supplementary_table_2.xlsx-Common_gene_140-80-Unnamed_19
Caption: Supplementary Table 2
Genes (8): SOHLH1, IGF1R, HLA-A, POSTN, PTGER3, ARPC3, TBC1D31, TFF2

Column: supplementary_table_2.xlsx-Total_genes-Unnamed_8
Caption: Supplementary Table 2
Genes (1648): SMURF2, ARMCX6, HSPA12A, CIAPIN1, POGZ, PHB1, TXNDC12, CDC42, ARHGAP4, AIG1, METAP2, HINT1, PHF8, GRN, HMG20B, PSMG3, ATP6V0C, PXK, UTP14A, GJA4, SNTB2, MRTFB, PTPN1, F3, ATP5MC1, CCDC97, NUDT16, MILR1, PCM1, ABCD3, GATC, RPL21, TRAPPC11, GBE1, NDUFV2, MTOR, TSEN2, NDUFB10, HIF1A, TRIM11, SP3, ATG101, FOXRED1, RETREG2, TNS1, KDM5B, PLEKHG3, TMC8, NAE1, AEBP2, SLAMF8, RNF185, SERPINB8, BRD9, BAG5, SLC25A11, VPS25, CSF1R, GIMAP1, HNRNPLL, STX12, HOMER3, XPC, KIRREL1, KCTD6, TNIP1, KEAP1, SLAIN2, PPP2R5A, NID1, MDH2, AFAP1L1, MSRB3, ZNF24, COX8A, TIMP1, SPSB3, AP4M1, SEC14L1, MAPRE3, TMEM115, NVL, NIPA2, RRAS, CHMP4B, RIOK1, NBN, ABHD4, BFAR, TPM3, LIMD2, MAP7, MXRA7, PDIA4, GTPBP6, MAPKAPK3, ARID1B, PALM2AKAP2, EEF1AKMT1, DDX24, MYH7, EMC6, USP39, PLEC, SMG9, ACD, DEDD2, ABI1, LMTK2, SLC30A5, PSMD6, TSEN54, FMNL1, PRP4K, TNFRSF1A, LTAP1, SENP3, OAF, YWHAH, EIF2AK2, SLC2A13, CCDC34, TMEM184B, NCOA4, GIMAP4, RPL23, BANP, PRKD2, GSK3A, KIF21A, PRKAA1, SREBF1, COPG2, LENG8, CLEC14A, MFSD1, PTCH1, LMF1, LRRN4CL, E2F5, FBXO40, SDHB, RAB11B, PLOD3, NFIB, FBXO6, NDUFV1, SCLY, CCDC22, PXDC1, MGRN1, IDH3A, CISD3, RIPK1, MBNL1, ZNF644, ZC3H14, EML3, ZNF444, ST6GAL1, CSNK1G2, AHCYL2, DDX19B, DYNC1H1, RRN3, RAN, CEBPD, KIAA2013, TUFM, CHAF1A, TARBP1, HDLBP, UBA7, DCAF15, LRRC14, METTL1, ALG5, TMEM59, FKBP4, GORASP1, VWF, UBE2S, GAK, MAP2K2, NUDT5, CDAN1, TFR2, COL6A3, ACOT7, KLHDC1, IGFBP3, PTBP3, KLHL12, RBM14, PRUNE1, PTBP1, BCAM, SEC14L2, MAGED1, CAST, BICDL2, GSTP1, VAMP5, BBS2, PMPCB, MYADM, ANP32E, WDSUB1, ENSA, SRA1, ZYX, EHD2, TPR, PACS2, FANCE, ATXN10, TMCC1, GPR180, FAM114A1, UBR4, CCNI, PRRC1, MED15, HK3, KIN, KCMF1, QSOX1, ZNF674, NUP37, RNPS1, RANBP3, PDLIM3, ZMYND11, KLHL36, GCC2, TLR1, PRKAA2, MATR3, UBE2D2, ACADL, TAOK2, SELENOT, NEDD9, COL5A1, RAB7B, FBN2, CARD19, GEMIN4, DEPDC5, ASPH, TRAPPC12, UBE2V1, MYBL2, FBXW5, MICALL1, EMID1, GALNT11, KAT5, GRINA, GATA4, DYNLRB1, CDC5L, PRDX5, JMJD6, ATP5F1B, XAB2, NTN4, SUPT5H, PLEKHO1, NSL1, INO80C, VCP, MRPL18, AGTR1, KIFAP3, GRSF1, TXNRD3, KAT6A, PNPLA6, DCAF12, NOTCH1, DCTN3, SENP1, SMARCA2, SPATA7, ITGB5, RASL11B, EIF2B3, PARG, MTA3, ARRDC1, EHMT2, ACAT1, ZFYVE27, CDC42SE1, IRF3, IPO11, APOBEC2, DOK2, TIMP2, KLHL22, ABCF3, ATPAF1, WARS2, LUC7L3, WSB1, RAB3GAP2, RPL3, MDM2, CTU1, PDE9A, OGFR, RPS19BP1, RNASEH2C, CALR, AKT2, TMED3, TM9SF2, PGAP3, STAU1, APOE, TPT1, MED19, LGALS8, VCL, IFFO1, CD74, IER2, TSEN15, RNF207, KCTD20, CFAP20, LAMB1, NR1H2, RPL8, SUPT16H, GPS1, B3GNT2, PSMD7, ZNF362, BAG1, LIMS2, HEXIM1, MACIR, PRCC, AGPAT1, CST6, AVEN, CCDC127, GUSB, AP1B1, LYRM4, IGF2R, ARRDC3, OAZ2, TOMM40L, CCPG1, RPS6KA1, IGFBP2, CHMP1A, LAMA5, RFTN1, VHL, RWDD2A, JCAD, PAX6, RPL6, ARPC3, WDR46, TXNDC5, CPT1A, ZNF106, PRKCZ, NLN, MID1, RIC8A, CHD3, COL1A1, PRPF8, TRAPPC5, CCNT2, SGSM3, REX1BD, RAB3IL1, PRDX4, TMEM131L, MYL9, ACBD4, FITM2, CALM3, SEPTIN8, PUF60, PRAF2, MPPE1, APTX, ZYG11B, RNF181, RPS2, ATP6V1F, SMC5, UTP6, BCAP31, TGFB1I1, WDR13, ICA1, CDH5, SH3GL1, TIMM10B, AKAP11, WNK1, LGALS9, DDX27, FBXO32, WASHC5, HSF1, TNRC6C, FMNL3, PDGFC, KHDRBS1, PTMA, RAVER1, IGF1R, NKIRAS2, CYB561A3, BRD4, CDCA5, FSCN1, SF3B3, BMPR1A, USP5, LMF2, HDHD2, DAB2, RTN3, TRANK1, COPA, DTX2, ECPAS, PPP1R15B, ARHGDIA, TRAPPC1, APC, DDX51, YIPF3, ALDH1A2, CAPN1, MAPK12, UBAP2, ARHGAP1, PRR5, PLXND1, MEN1, CDC25B, CD4, TERF2, VASN, ZBTB38, CHMP5, SYTL2, TXNRD2, NME3, ATE1, LPGAT1, TRPC4AP, PRKACA, NAA50, PLSCR3, TOP1, GAA, OGDH, PRPF38A, PI4KA, TPRA1, TMEM204, C11orf68, RALY, HDAC7, DDX23, NFATC2IP, AURKB, SUB1, ZNF414, MSN, HERPUD2, STK25, CARS2, ABRAXAS2, MAP4K1, RUNX2, DVL3, TCAF2, RNF5, TPGS2, CD63, COG8, LDAF1, UBR3, STMN2, SNX17, PINK1, NDUFA11, WBP2, SLCO3A1, G6PD, ARID4B, BLZF1, XRCC4, SPTLC2, MFAP4, FLOT1, MGME1, TXNRD1, EMD, DNAJB1, ANKRD39, MEOX1, PAF1, ANKS3, BTBD10, SREK1, MAP4, INTS1, HPCAL1, MARCKSL1, RNF167, NAA35, SPTAN1, ILF2, NBL1, MYBBP1A, CD79A, SMAP2, IL1RAP, NEURL4, SNRPC, RPS6KA3, ILF3, GTPBP2, TMEM260, TRAP1, MORF4L2, SEC31A, BOLA2, CIITA, NR5A1, TMEM129, HDHD5, MED26, BCL2L15, NUMA1, ZNF624, NAPSA, NDUFA7, MPV17, TAF1, DENND4A, INTS13, ACTR3, MSTO1, TCERG1, ZNRD2, SMIM15, ATMIN, TGOLN2, RGS3, TGFBI, TPP2, MRPL38, ZNF226, EEF1E1, VGLL4, NUBP2, ZCCHC2, CDS2, NOS3, RNH1, C1QC, BCL9L, EXOSC1, MYBPH, TJP1, MVB12A, MAEA, PHC2, LAS1L, TLE1, SLC7A5, TMEM165, NUP88, NCK2, ZNFX1, PPHLN1, EPB41L2, COQ5, ANAPC16, ARFRP1, CENPB, DENR, GBF1, SMC4, SLC12A2, PPP3CA, RPS6KB2, AKR1B1, PRXL2B, ZMYM5, DNASE1, FTH1, TOMM40, DLL4, CHURC1, ETHE1, ARHGAP30, RPA1, MEF2A, ISYNA1, SCYL3, TRPM2, TXNDC11, LASP1, GDI1, TAF12, SPPL2A, PLVAP, SCNM1, SUDS3, TRIB2, DAXX, RHOD, AKAP13, STRN4, CIAO1, SGPL1, CLDN5, RELB, MYO1C, PITPNB, CHST12, PGAM2, HERC4, CUL4A, GORASP2, DHX36, ITGB1, SNX13, SFRP4, TRAF4, PAK1IP1, BRPF3, PTEN, AZIN1, QRSL1, COG2, IL4R, IL2RB, FANCG, TFIP11, MRPL11, COA8, DKKL1, CCDC43, SYNGR2, SMU1, TBC1D1, CBR1, MTM1, PSMB7, SMPD4, RBBP6, SLAMF7, ZFTRAF1, DCAF13, WDFY4, KLHL24, BGN, DMRT1, MBD3, VAV3, LTBP3, TRIP6, FERMT2, TTC21B, KAT7, LYPLA2, MED13L, CKM, NOX4, DSE, ARHGEF3, UCK1, EGFL7, P4HB, STX11, GAPDH, EIF4B, CNTRL, CSTF3, NSFL1C, DYSF, FBH1, NDUFB9, XRN2, PGLS, ZBTB1, TMEM86B, ARPP19, BAG6, NAB2, C4A, TGIF1, SMS, NPR2, PARL, C1orf116, CREB3L2, U2SURP, PPP1R9B, TSPAN4, KMT5B, SNRNP70, MC2R, PSMD9, ARFGEF1, GTPBP10, INPP5B, WDR70, STARD3, RUNX3, CNOT8, GLTP, MAN2A1, FAM234A, FBXO34, MERTK, NCOR1, NELL2, PEX2, UBAP2L, MAN2C1, PLS3, PPP1R18, ATXN2, DCTN1, URB2, RPL13, TRIP12, PREX1, FKBP8, RPL13A, PPP2R1A, PSMB1, METTL5, BCLAF1, ANKZF1, ABLIM1, PRXL2C, SNRNP200, HGS, ANXA2, NDUFAB1, SMO, PLXNB1, FAM3C, PCSK7, LYPLA1, REEP4, SLC35A5, IRF9, PIP4K2C, TTC9, CBLB, HOXA4, GRM8, MAP3K5, XRCC5, SMARCAD1, DHX38, PPIL4, CNOT12, SLC16A1, B2M, PRRG2, COA3, MIB2, PARVA, CRLS1, HNRNPDL, EIF5A, CXCR5, CAT, H1-10, APRT, SRRM1, ELOA, ITPK1, FGF2, STEEP1, HP1BP3, ABCA1, FGFR1OP2, ANKHD1, STAT2, RBM19, RAB1B, SLC38A10, CDC40, LTO1, PIK3R2, ALDH2, PTPA, NRROS, RTKN, COG1, GTPBP3, ACTN2, SS18L2, MRPL54, ZFP82, TESK1, ABTB1, C1S, HSD11B2, PLN, SLC75A1, RBM4, AFTPH, GNB2, CXCL16, GUCD1, POSTN, NOSTRIN, UCP2, KBTBD2, ANKH, CREBZF, PRRC2A, THOC5, STK11, GPS2, NUCKS1, NDST2, PTPRA, NCOA2, WRAP73, SH3BGRL3, TFF3, HMBS, PPFIA1, TAX1BP1, IL16, PSMD2, CALM2, CPTP, DTNA, ADD3, TM9SF1, AFF1, NENF, TMEM126A, BAD, CDK11A, NOB1, TMCO4, PEX19, STRADB, YWHAE, GNPTAB, TACC2, CDC42BPB, PSIP1, TGDS, ERCC5, UCK2, MAPK1, MAP1S, COLGALT1, APPL2, CHD2, MMS19, GOT2, SCAF11, MRM2, EIF4H, SLC25A36, EFEMP2, CD46, FGD2, MYO5C, CIZ1, MRPL13, BAK1, GGA3, CALHM6, MBLAC1, TMEM42, PLEK, PIGS, CGREF1, SORL1, ITGA5, TBC1D31, PMM2, TSC22D4, TUBB2B, TRMT13, RPS4X, ECE1, POLG, SCAMP4, ISG20L2, POLR1D, MAP7D1, ENPP5, SF3B1, GNAS, C12orf76, GABPB1, XRCC1, FAM89A, ABHD14A, CHCHD4, WDR77, PARVG, TLN1, ITGA6, SLX1B, SIN3B, UBE2B, SEPTIN9, RBM5, TFDP1, HACD3, CLIP2, PANK4, BBS4, FRMD8, RAB2B, POMP, TCF12, PTGER3, CLCN7, EIF3M, PNN, PIK3IP1, COL4A2, LAMC1, STARD7, CHID1, GPC1, GLUD1, NEIL2, EFCAB14, COPS6, RBM33, NDE1, PGR, SNRNP48, ERCC6L2, DDB1, TBL3, CTSB, CERCAM, MMAA, DCP2, DENND4B, ADIPOR1, CCDC6, STUB1, SASH3, CBY1, DDX28, KANSL3, MMP2, SETD3, CA2, PPA2, PEPD, SELENOH, IPO5, REV3L, OGT, PPRC1, PPP6R2, AP3D1, SRD5A1, GIMAP2, PA2G4, GRAMD1A, GSTK1, TMEM70, SEC24C, FAHD1, USP8, CD93, TCIRG1, RALA, NAP1L1, PJA1, DEF8, DUSP5, GNL2, KLHDC3, RAB18, RPL18, SAMD12, IGFBPL1, FKBP11, MTCH1, FXYD2, CHGA, BZW2, SH2B2, DNMT1, PKNOX1, ENPP1, ZFAND2B, NDUFB7, CTNNAL1, ABCF2, GIMAP5, PEX14, CTSD, DYRK1B, CRAT, CNOT10, ARPC1B, SMARCA1, NFIC, LAYN, POLDIP2, HLA-B, HSP90AA1, MINDY3, DYNC2I2, DNAJA3, NEMP2, BPNT2, TMEM41B, MAU2, MAN1B1, HES4, C3, GADD45GIP1, FLNA, NAA60, RGL1, PAM, CDK5RAP2, DNAAF5, SET, DIPK1A, CASP2, PMCH, DSPP, FIP1L1, PRSS23, USP19, MPST, SORBS3, LRP1, RABL2A, CYB5R3, SLC8B1, PWP1, CHD1L, TBC1D17, ELMOD3, DSTN, CPNE1, POLD1, SCO2, CHD8, MAF, FGFR1, PNPLA8, ZFYVE21, RIOX2, DIS3L, RNPEPL1, LAMA4, KPNA6, CDADC1, ATP7B, CLCA2, C2CD3, HIPK3, EHMT1, GSN, MAPRE2, EGLN1, UGP2, STAM2, ARHGAP45, CA5B, MAPK11, GIT1, MAPK3, CDC42EP5, FAM20C, RDH11, EXOSC4, AGPAT2, RBBP5, ATXN3, MMP23B, DHX16, CNPPD1, ABCB6, H1-0, SBF2, FARP1, HNRNPR, DYNLT1, RING1, MCM2, MAPRE1, CLK3, ST6GALNAC4, ENOPH1, EIF4A2, EXOC7, KXD1, HTRA2, HK1, NXF1, TGIF2, SOX18, SEC24D, DNAJC10, ZNF408, PSMB2, CDC73, GOLM2, IGF2BP3, INO80, TSC2, ADSS2, RPS11, VPS35L, PAXBP1, SEH1L, CEP95, MRPS12, BUD23, BTBD3, PPP1R1A, CDK13, CLDN3, ZC3HC1, MYO1F, NFKB2, NABP2, TAMALIN, FHL3, TOLLIP, MAGED4, STIM2, MARK2, TMEM216, CCDC28B, EIF2B4, CHPF, LTBP4, COPB2, UTP25, WIPI1, CSNK1D, DLGAP4, SNW1, SLC52A1, TPST2, GTF3C2, PAMR1, HDGF, RPLP2, ZNF341, MCM5, ACTN1, POLE, THBD, CDK16, SAR1A, HEXA, CCT8, INF2, NXN, HPS1, COL4A3, SHARPIN, DDX10, SPEN, GPRC5C, NBEAL2, ALG12, CARD10, SURF1, XYLT1, EDNRA, RNF126, SLC25A10, NCBP3, PTGES2, PSMB3, SIRT1, RAB30, DDX21, SOHLH1, COPB1, MIGA2, NAPG, CKAP4, SOX4, APBA3, LMAN2, IL17RA, RALBP1, ARRB2, DOP1A, RGMB, CLCN3, LSR, SLC25A13, SMTN, RANBP10, MYL6, CTDSPL2, RBMS1, DNLZ, BRWD1, TRIM27, SCARF1, SYNJ2BP, ARHGAP27, RNPEP, PDZD8, GJB6, SRPK1, LMCD1, ATF7IP, TSPAN17, POLD2, AK3, PGM1, SLC50A1, MAP4K4, WRNIP1, C6orf136, JUNB, EIF3K, CD82, VPS11, APOM, WDR75, MXRA8, LPCAT4, ZC3H11A, MEAF6, C1QTNF6, PDGFA, OCIAD1, PBX3, CCHCR1, PLPP1, IGF2, KANSL2, RNF215, MARCHF2, MAPK14, RPL27A, CSF1, PDE7A, INIP, DELE1, TAP1, GPX1, RRP12, PLD3, RPL11, KNOP1, HIP1R, PRKACB, PGS1, LSM10, AXL, SELENOW, ANKRD11, PPP1R12A, EDRF1, FUCA1, ZDHHC24, IFT140, PPP1CA, STK38L, LARP4, NOLC1, NEK9, TFB2M, SELPLG, CCNL2, IL7, ERGIC3, CTSA, BRD3, TOP3B, ASB7, SNN, P4HA2, HNRNPD, SMARCB1, MRPS26, GPBP1L1, ZRANB2, ADK, YTHDC1, CDT1, IRF4, HNRNPC, SP110, CTNNBIP1, HDAC3, ACTR5, SUCLG1, ARHGAP9, ATXN7L3B, GLI4, ATG4B, SLC10A3, IFT38, RAD54L, CRELD1, ORC5, FERRY3, TRIP13, VEGFB, KISS1, EZH1, FEN1, TMEM161A, ARL2, BLCAP, ZNF532, PPP2CA, BCAP29, MRPL28, GAMT, TMOD1, MRPL43, ZGPAT, SDC4, PSMB8, SSR3, EIPR1, LTN1, MAK16, TUBGCP6, TMEM134, PCIF1, PYGL, ULK1, REEP5, ARFIP2, TBL2, EIF2B5, CADM1, ZAR1L, DGCR6L, PCDH18, RSL1D1, SUCLA2, MED22, PGAM5, EIF2AK1, CNPY4, RBM15, FIS1, COX5A, ZFP30, YBX1, HOXC6, SLC43A1, MAP3K1, HEMK1, MIA3, PPP6R1, BTBD2, MPEG1, GPX3, ATXN2L, PCBP4, DNM2, GATAD2A, SFRP1, GPAA1, CCM2, TMEM94, BRF1, VAC14, NQO1, DOLPP1, MTCH2, IRAK4, CDK10, PPARD, MXD3, ECM2, IL2RA, GRPEL1, TMEM127, LRCH4, PPIH, SIPA1, FAT1, PRKCSH, CMTM5, SLC30A7, EHD3, RBMX2, PSMB5, ENG, VAPB, ARFGAP1, GCN1, LARP1, RPS15A, ACBD6, LDLRAP1, STT3A, THRAP3, ARHGAP35, MRPS23, MRPL24, NAPEPLD, RIF1, ZNF41, PRPF40B, MBOAT2, PBDC1, PABPN1, SEC61B, PKMYT1, NAMPT, COL5A3, WDR82, RAE1, CXXC1, RAB20, RDH10, LRPAP1, SAP30BP, GLIPR2, DTNBP1, CCDC86, UBALD2, CTSZ, HMGA1, SENP6, PSMD3, TMBIM6, ZNF142, ABHD17C, GRK2, MRPS10, LAPTM4A, POLR2E, GSTZ1, ECE2, DNAJB12, UBL5, ZNF592, RHOC, SESN2, GZMH, ADM, SIGMAR1, VEGFA, CCDC12, NME2, MPHOSPH8, ACOT11, MKNK1, ETV1, TRAPPC4, CCL5, NR2F6, ARPC5L, ZNF627, HMOX2, FES, CDK20, SLC39A13, AK1, TACC1, ABCB1, WDR83OS, PPP1R3C, DDX46, APEX1, DDR1, MINK1, SGTA, NFKBIB, CNPY2, SHLD2, UMPS, SMARCD3, SNRPA, NHP2, TIMM17B, DCP1A, CUL7, RNF220, MORN4, TSFM, PRPSAP1, NOL3, MUC2, HIRA, CIB1, TMEM237, EXOSC10, CSK, ACSL3, MAVS, FXR2, SCAPER, CENPM, ITM2C, SHISA5, WDR33, IGSF8, ALDH9A1, FASN, VPS4A, R3HDM1, LHPP, DPF2, VTI1B, YWHAQ, SRP68, STX6, ABHD2, STMP1, TRIM34, HCK, FGL2, THUMPD1, FKBP10, RPL9, USP36, ZFP36, CSNK2A1, XKR8, MOCS2, VPS16, DET1, SPARC, ATP5F1D, BTBD1, ACTR1A, THEMIS2, SGSM2, ERGIC1, TGFBRAP1, STRBP, PABIR1, TMC6, PSPC1, TARS2, CTU2, KRI1, PFN1, PTGFRN, MAST2, BORA, ACADS, ATP2B4, SRRT, NNT, KDELR3, MYD88, MCM3, MYH9, MLF2, NEO1, PSEN2, TRMT2A, HINFP, IRS1, GTF2H5, CIAO2B, ING5, PTPRG, IBA57, PHF23, RAB40C, TFF2, NPEPL1, NAA15, RNF144A, ASMTL, ARHGAP12, FBXW4, MOB1A, RALB, DCTPP1, LIMCH1, SCAND1, TCF19, ARHGEF2, NUP205, HSPG2, HLA-A, EPRS1, LOXL1, PPP4R1, TMEM43, DDOST, PAOX, LGALS3BP, DNAJC7, NCOA1, AKT1, YWHAZ, TMC4, TPD52L2, ADGRG1, PSD4, USP14, AUP1, SLC25A19, KIF5B, ETV2, TMEM214, MED10, BTBD6, RIPOR1, NUP188, LIMA1, UQCC3, CASP6, EIF3D, MAN2B1, CLPTM1, RHOT1, ACO2, DHX9, OSBPL7, AP2A2

Column: supplementary_table_2.xlsx-Total_genes-Unnamed_14
Caption: Supplementary Table 2
Genes (1688): ZSWIM7, C7orf57, MECR, EFEMP2, PRICKLE3, SND1, CNPPD1, ITSN2, CBLB, ZFYVE21, MYO5C, HMBS, ILKAP, WDR46, ZMYM6, SNAP29, PLAAT1, TIMP2, RAI14, PIAS3, NAB2, TRMT2A, PNN, HNRNPAB, PRMT7, DYRK1B, FDFT1, ALAD, MAP2K1, CTNNA1, SPG21, CLK3, RPL18A, MYLIP, LYPLA2, VEGFA, MANSC1, NCAPH2, CPLANE1, TLR1, STAU1, EHD2, CREB1, GOT2, TUBGCP2, EFNA4, MPEG1, POC1A, MAP4K2, EXOC4, ZNF341, AK1, MOV10, SAMD12, BTBD2, GADD45GIP1, NDUFAF3, NSD2, AKAP11, WNT4, TBL2, SLC4A2, PKMYT1, EXOSC4, KRT31, HYAL3, IRAK4, PPARD, LMAN2L, SDF4, ARHGAP27, NELFB, C1S, ACADM, RSPO1, MKNK1, SDC4, DPF2, PLXND1, U2AF1L4, COL18A1, KDM2B, GCC2, CCDC127, RBMX2, YTHDC1, RTCA, NDFIP2, TTK, TSR1, RFC3, NAXD, SCAF8, OAF, TAF1C, ARHGAP9, DDX28, ZFP36, CDC42, BAZ1A, NAPG, SNAPC4, GBE1, BTBD6, TGIF1, SDHAF2, CPT1A, C22orf39, ITGA5, CNOT2, ACVR2A, IGFBPL1, SLC61A1, PDIA3, NKX2-2, RGL1, RFK, RPS23, EIPR1, HSP90AB1, SIRT3, CASP2, ABCF1, DHX16, BAD, ZNF26, TRMT112, TLE1, DIAPH2, CPSF1, WDR45B, XPO1, PWWP2A, KDM5B, ARHGAP25, RPS7, DEPDC5, NFE2L1, RNF135, RBM12, CTSH, GAMT, NFIC, CHID1, DDX27, COP1, GGPS1, FAHD2A, UBE2G2, CCNDBP1, GSTP1, CARD6, XAB2, HMGCL, NR3C1, TLR7, GPD1, SHARPIN, AP1B1, SCARB1, HRH2, SIRT5, ACP1, TRANK1, NEK7, CD3E, PDPN, TMF1, ELOVL1, LPCAT4, USP22, GPAA1, TRAPPC12, USP48, RMC1, FAAP20, RDX, RPL11, PHF1, DHX36, SEC24D, CHMP5, CTSB, TOPBP1, WDFY3, EMC9, PPDPF, UQCRC1, SNAI3, GTF3C1, MOB3A, RAB5C, PLEKHG3, POSTN, FANCE, DDX19B, SMARCD3, CAMK2D, FEM1A, PPIE, MUC2, MACROH2A1, RPS12, PDCD6IP, DSTN, EIF5A, XRCC6, COX5B, DHFR, RPUSD4, STK25, SCAF1, PTPN4, MLX, SGSM3, RBMS1, AQP2, VCAN, GUSB, RPS13, RAB3IP, CHMP4A, CASP8, STAU2, USP36, DNPEP, LTBP4, TTLL12, GPS1, MEOX1, TIMP1, TNFRSF1A, THOC5, ACAP3, GLRX5, SLC31A2, ISY1, ADAMTS4, CDKN1B, CNOT6L, SPAG7, COL6A1, RPS19, FKBP9, PRKD2, STX5, DDX51, HPS5, TMC4, PGS1, MYBPH, SUPT5H, SPATA20, BNIP3L, TNFAIP2, PLOD2, CLIP2, SERINC4, ZNF624, MAP3K2, TMUB1, CALCOCO1, INSL3, GPR155, ACAN, MCM5, PSAP, USP24, RRP1, PPP4C, PRPS1, HNRNPR, SMDT1, SERHL2, ZC3H12D, ETS1, BTBD10, MIS18BP1, NUDCD3, PIK3R1, MYD88, HEXA, MBNL1, SRRT, HIF1A, ATP6V1E1, TPGS1, ACVR1, RPLP2, IMMT, TFB2M, ADCY6, MIGA2, RBM5, SNN, PIK3R2, ARPC3, CCDC174, TTYH3, GALK1, FILIP1L, JOSD1, GATD3, PPP2R1A, VARS1, FXYD6, BAX, SCARA5, LRSAM1, RP9, SIDT2, LNP1, SPATA13, G3BP2, SENP3, SMARCB1, EIF4G2, DCN, EEF1A2, LRP10, PDE9A, QKI, BTBD1, CHPF, ECPAS, MLEC, FSCN1, PITPNB, GBP1, TEX14, PLA2G2A, MAEA, ATP6V1F, KLHL9, RSF1, BRWD1, SIGMAR1, ANTKMT, ZNF24, GMPR2, FBN2, PCM1, SPG11, MRPL2, ANGPTL2, HYAL2, RNF126, PIGO, LSM12, GUK1, NDUFA3, KLC4, ZNF706, SPTLC2, AKAP13, MXD3, LY6E, HM13, EZH1, ZNF627, HSPBP1, TAF11, ARV1, COPE, TEX261, ABRAXAS2, CDK5RAP2, FBXO6, THRB, CLCN4, C11orf68, LRRC14, AUTS2, FXYD2, PLD3, MLF2, GABBR1, RAB11FIP3, PPP1R9B, SEC61A1, C19orf53, NSD1, MARCKSL1, MAP2K5, UNG, DNASE1, MRNIP, PRKCSH, TMEM259, AZIN1, COQ8A, VCP, KXD1, CDK20, PNRC2, NIBAN2, NOP2, EPB41L2, ACADVL, DXO, RAB40C, CEP95, TGFBR2, GNAI1, C7, IL17RA, SCAMP1, PRDX5, LENG8, HPX, TCF7L1, STAMBPL1, APBA3, XRCC1, AHR, ARHGEF1, PWP1, OLFML1, BROX, ZNF623, DGCR6L, PRMT1, NCOA1, ST6GALNAC4, EIF2AK1, MLKL, TCF19, TM4SF1, CCDC22, ZNF76, ZNF574, PAXBP1, UBN1, RPH3AL, PPP4R1, ARMCX3, CD81, PPP6R2, PLEKHO1, KRTAP4-7, REEP4, WDR77, PPRC1, GFER, CDK12, IL1RAP, UBL5, TFAP2A, QSOX1, ARSB, ELOF1, CPD, MATR3, NDUFV1, NAA30, ABCC9, EDEM3, TTC9, FBLN2, MED22, C2CD3, POGZ, DHX9, RIOK1, RAB35, IFI27L1, IWS1, AP5S1, FBXO42, VSIG1, NUCB2, LDLRAD4, EMP1, TOR1A, TOP3A, EGLN2, LUC7L, SNUPN, ATG12, CD99, TRIP12, ENG, TMEM131, GOLM1, NBR1, NQO1, ARL8A, RB1CC1, NELFCD, TSLIG2, CPSF3, STX2, USP19, LPAR1, TACC1, C8orf76, NASP, FAM168B, TWF1, WDR82, TMEM94, ZWILCH, VPS4A, FAP, MT-ND2, CTSA, ARRB2, TCF21, MUSTN1, KBTBD4, ACVR2B, PRCC, NNT, HNRNPD, SUB1, MIF, SLC18A1, DBNDD2, DYNC1H1, PHF20L1, HACL2, EXT2, KMT5B, ERAL1, RHOC, ALDH6A1, MBTPS1, RETSAT, POLG, AURKA, ARHGEF40, UBAP1, ETHE1, BCLAF1, SMCHD1, PPP1R9A, ABTB1, DLST, ARHGEF25, PURA, EDRF1, PIGS, CXCL16, GSDMA, CASP3, FAM193A, MYBBP1A, SMARCA4, DNAJC11, BRD9, HSP90AA1, COA8, TFF2, EMID1, PLCB3, ZNF414, DDX31, SLC35A2, WT1, STAT2, TSR2, COL16A1, ERVW-1, PGAM2, POLL, IL6ST, CYB5R3, ABHD12, HCFC2, TEDC2, SAMD1, ADRM1, DTNBP1, ZNF444, ALDH3B1, ACBD4, BAK1, UBL4A, WDR91, ANGEL2, FHL3, TIMCC, IAH1, ATP5MC1, PLSCR3, RBM33, CTDSPL, MED27, CLP1, PLXNB2, KIAA2013, MT3, VKORC1L1, SMS, SLC7A6OS, VPS11, SOHLH1, TCAF2, PHB1, EXOC7, SH3BGRL3, BLZF1, RING1, RALY, RNF20, COX17, VEGFB, PTK7, NR1H2, DCTN1, DOHH, PRXL2B, SPTAN1, SAE1, PSMF1, TSEN54, D2HGDH, MESD, MLN, RACK1, UBR3, POLA2, CERCAM, TSEN2, GALE, LYPLA1, APC, PSMA2, DDX39A, GATAD2A, INTS13, PSMD9, MX2, SETD3, ITPR1, NPY1R, BRMS1, PDZD11, TMOD4, TSC22D4, ABTB2, MTSS1, TRIM34, MIA3, NUDT4, NDUFA13, LMAN2, ATXN10, DCAF4, BAZ2A, POLR2E, MYH9, RAB3GAP2, TXNRD1, SLAMF8, CDIPT, AEBP2, HDHD5, PSENEN, TARBP2, SDR39U1, MRPS24, TTC19, EDNRA, VMA21, RHOB, ULK3, UBB, EIF4E3, MRGPRF, CDKN2AIP, ANP32A, CDC25B, TM9SF3, ADPGK, PI4KA, CTPS2, ZC4H2, NUP210, MAN1B1, ACTN3, HP1BP3, COPB2, SREBF2, ARL2, BBS1, IGF2, NPRL2, ZC3H11A, RPS21, DENND5A, STARD3, LYSET, LIG1, FAM89A, USP32, SMUG1, PGF, MRPL11, CCNI, RELL1, CHCHD4, DPYSL3, HINT2, KLC1, FEM1B, DCTN4, DCAF5, FAM53C, PRPF38A, CYB561A3, KDR, SIN3B, CD93, ZNF234, ATXN2, PNPLA6, STIM2, GMPPB, ARID5B, YARS1, ADIPOR1, CSNK1D, IL11RA, SLC43A1, PARN, PYCR2, NONO, IGSF8, YWHAE, KIN, RFC2, USP40, LYRM4, KDM3B, CUTA, ETV6, TUBGCP6, NEK6, ARHGAP4, FAM234A, SH3GLB2, RIPOR1, EML3, RIF1, EIF2S2, BZW2, ACSS3, CCHCR1, MKKS, UCK2, FBL, MTA2, EXOC5, EHMT2, ACTR2, NFYC, BSG, ACD, AACS, RPL5, STMP1, PPP2CA, CST3, HERC4, XPC, COPG2, LRRN4CL, PRODH, DENND4B, PLEKHO2, GIT2, NAMPT, BAP1, THUMPD1, LANCL2, CAP1, HDHD2, FN1, POLR1B, EEF1A1, SYTL2, NOLC1, TERF2, KNTC1, LDLRAP1, JUP, GPC1, RTCB, KLHL36, HTATIP2, TMC8, ASXL1, UBA7, ADPRS, TACC2, BIN1, CCDC77, LARGE1, ACTR6, H1-0, RAP1GDS1, CHST10, GJB6, LIMCH1, ELMOD3, RIC8A, GAPDH, PTCH1, NAPEPLD, NRROS, F3, MBP, VPS37A, PTPRCAP, SSRP1, SETDB1, TSPAN17, FYTTD1, TASOR2, B3GNT2, PMCH, AMPD2, FLNA, DHX38, DCP1A, AR, DDR1, CDK9, ST6GAL1, ACP5, EDEM2, UBE2N, OGDH, GPR180, NSFL1C, DYNLRB1, IPO5, LRPAP1, CALHM6, MYOD1, ZDHHC20, PLOD3, ASRGL1, HP, PAOX, PABIR1, STX6, BIN3, TXNRD2, TCF4, SIRAL1, BRD4, FXR2, LTO1, SLC12A2, PYGL, EXT1, PTPN21, EPHX2, ECM2, EWSR1, RPS25, PALMD, ABCC4, RPS10, CNOT3, ZNF140, BID, MINDY1, PTPRA, PPME1, SLAMF7, ALG8, TJP1, MRPS11, DAAM1, TOP1, NLRX1, CEBPD, SNRNP70, SAA1, CDT1, SESN3, NME3, CDC42EP5, FBXW8, LRRC17, SWSAP1, HIP1R, DDOST, STX4, TRAPPC5, TAF8, ARHGEF3, MTMR2, ICAM1, WDR90, C5orf15, NOS2, G6PC3, CTU2, RPL38, CRAT, MFAP4, TBC1D1, MED24, ZBTB11, TMCO4, ABCB7, BTD, PPIF, ANKRD11, ATP6V0C, WRAP73, SLC38A10, YAP1, CHMP1A, GTF3C2, MTMR14, TPRG1L, SERPINA5, MT-ND4, KIAA0319L, GPAT4, SLC5A6, GGA1, PRAP1, FERMT2, TFF3, POMT1, SHMT1, RPS29, PPP1R12A, NVL, STX11, ATXN7L3B, NDUFAF8, ADAM19, NPM1, CARD19, RNF25, TMEM161A, IRF3, ZCCHC3, BAHD1, ITGA8, SMARCA1, CD151, ZNFX1, LRRC28, MARCKS, PEAK3, ZNF106, GALNT11, CENPM, IDH3A, GBA1, MED1, PHKG2, COG8, SLC29A1, NCOR1, INF2, CCNA2, GGCX, GNS, SLAIN2, PTPN18, PIM2, FTO, FARP1, WBP11, RAD23B, WDR6, IPO8, DPP7, PLXNB1, TGS1, CSNK2B, ABHD16A, TRD, PRP4K, RPL27A, STMN2, AURKB, TMX2, CDK5RAP3, SDHA, NOL3, B4GALT7, SDCCAG8, FBXO40, NCAPD3, COQ9, TRIP6, PHF10, RPL8, MVB12A, BCAP31, PAK1IP1, HECTD3, SBNO2, UBR4, BAG1, TENT2, MYOG, OXA1L, INPP5B, DCTN3, TAF7L, GDI1, VPS26B, B4GALT2, ADAM12, SLC12A7, POLD3, HDAC1, RAB9A, C12orf76, RBM10, POLD1, HTRA2, IFRD2, TEK, ATP2A2, ASNS, MSTO1, ZNRD2, RANBP10, MSTN, WDR13, SKA1, DET1, PSMB5, APP, SPR, ACTL6A, VPS8, CDCA7L, CNP, TBC1D31, WDR18, VPS25, RPL27, TMEM39A, EIF2B5, MRPS12, ALDH16A1, BUD23, COL21A1, NT5DC2, CDC40, CCM2, CDC5L, E2F4, ZBTB38, TSC2, ZNF142, CHURC1, EIF4G3, IGFBP2, COG2, SUMO3, SURF4, TMC6, RIPK1, PPP1R15A, PCDH18, CXXC1, LPIN2, TCEANC2, HIPK3, BICDL2, MAP4, ANGPTL4, SCAPER, RAD54L, PKN1, CABIN1, CHAF1A, SLC35H1, DOLPP1, STK39, UBE2F, NDUFB7, MORN4, CTU1, WASF2, MYBL2, NHERF1, CDC73, HDAC5, RPL34, TAGLN3, DUSP14, SLC39A7, SRR, CNDP2, NR2F6, LMF2, EFTUD2, KCTD3, SRSF7, GTF2E1, MT-ND3, PDGFRB, BGN, STARD3NL, SGCB, NUP188, LHCGR, SMG5, CAD, MGAT1, ZBTB17, CEBPG, XPO5, ZNF638, OGG1, GCN1, TBCD, ZFP82, CRCP, RPL6, LAMA5, EGLN3, LMNB2, RABL2A, ABI1, ARF1, SIRT7, DLAT, PPP1R15B, COPA, PLEKHM2, EPS8L1, PRPF8, ITFG1, SLC25A33, NOMO1, TLR10, JMJD6, CUL4A, TGIF2, EIF2AK4, ATP5F1E, IGFBP5, SLC26A11, RER1, CST6, SNRNP25, RPL32, FBLN7, FECH, PIK3IP1, RPS4X, NUP43, RP2, SF3B2, TSPAN3, ARHGAP45, CNOT9, CHPF2, PI4K2A, IGLL1, MTHFR, EPHA2, ZNF839, SLC9D1, BUB3, NELFE, IBA57, CDK5, PSMB2, FBXW2, LEP, CUL4B, ACOT7, ATF6, NFATC1, NUMBL, RFXANK, PCTP, PDHA1, ENTREP3, GTPBP2, MITF, HDAC3, NPAS2, SCAMP3, USP21, KMT5C, INTS11, STOML2, GORASP2, SLF2, DNLZ, TNS3, TOLLIP, LLGL1, ING5, MAX, NXF1, C12orf43, RNF167, GABARAP, RNF144A, ALDH1A2, CRCT1, CSNK2A1, TARDBP, CCDC34, MAGED1, CMTM7, RPL41, ZCCHC2, EIF3L, EIF4EBP1, UCK1, NABP2, HDAC7, RPL13, TMEM86B, PGBD1, STARD7, OPRK1, APOBEC2, PRRC1, RPL10, HARS1, RWDD2B, PITPNM1, TCEA3, PLPP5, GTPBP6, SEPTIN4, RCE1, ZYX, GLT8D1, PMPCB, CCR3, KLK1, SAC3D1, SLC41A1, LASP1, HEBP2, RPL7A, RPS24, CHSY1, LAMB1, H1-10, SLC7A2, YLPM1, CLDN3, FAM20C, MRPL4, SFTPB, TMEM131L, RCC2, SRY, GPRC5C, ESPL1, MGRN1, BABAM1, TPRA1, ZMYM2, RPS18, PRKCA, DLGAP4, RPL3, RNF114, STAT5B, CAST, SLC25A19, STRIP1, COX7A1, TCEA2, CSDE1, HPCAL1, EMP2, CLU, CLN3, NRBP1, LTBP3, EDIL3, PUS1, PDAP1, TAF1, NAP1L1, UNC93B1, SAMHD1, MKS1, AKT1, SH3BP2, MAST2, WAC, METAP2, GJA4, ZRANB2, HSPG2, UQCR11, AARS1, USP3, HLA-A, LGALS3BP, RTF1, ZFTRAF1, ADD1, CDK11A, EEF2KMT, PAX6, JUND, KIFAP3, SSTR1, ZAR1L, ING4, TMEM91, CHCHD5, MARK2, PLEKHB1, SLC7A5, BCL9L, FAM114A1, FOXRED1, JCAD, PODNL1, ATF7IP, SNX19, RAB5B, ACTMAP, PRR15L, MT-CO3, RIOX1, CDC42BPB, NFATC2IP, RAB31, CDKN2C, TRAPPC2L, FLOT1, HARBI1, ACSBG1, ACTN2, KDM1A, MCM7, IGF2R, CIRBP, PGAM1, LATS2, PTGES2, YIPF3, AFF4, DNAJC5, MSL3, ST13, CTSZ, TRMU, FIS1, RPS2, SF3B3, PTGER3, ZBTB40, PIAS2, ZNF41, PCED1B, DMRT1, MAOA, RGS19, NOG, MGAT4B, KLF10, DNAJC7, SHISA5, SNTB1, PRRX1, ASAH1, GET4, MYL6, POLR1A, CPEB2, CSNK1E, JADE2, GNPTAB, GPR108, IL18BP, GTF2H5, PIGT, C1QTNF6, ZNF217, KLF13, RPL18, KPNB1, FRS2, PACS1, NUS1, BSCL2, INO80, SLC35B2, TMEM214, SATB1, CD4, PLAGL1, FTH1, USF2, RAD51, WRNIP1, DYNC1LI2, PTHLH, GNL2, GRPEL1, CANT1, GID4, ATP6V1G1, EXOC2, ZHX2, CTDSP2, UBAC1, DCAF15, TRIR, PSMD2, NAGA, POLDIP2, ADCK5, LARS1, ZC3HC1, ITPRID2, PKNOX1, KRTAP10-2, AP4M1, SUCLG1, UNC45A, LAMC1, CDC20, PFN1, ST6GALNAC6, AFG3L2, MAPK1, MAGED2, TPGS2, PRRG2, HMCES, ACTC1, DNM2, PRPF19, JARID2, SLC25A26, PDS5A, RPSA, WDR45, UBAP2, DLG3, KAT5, NOTCH1, ZNF532, STUB1, PER2, ATG16L1, DNAJA3, CD3D, TCIRG1, HERC1, ITM2C, PYCR3, EMD, RMND5A, RAB24, MEN1, CRIP1, RIGI, UQCR10, TMCO6, CD1E, MKI67, ADAR, EIF3F, MAP2K2, ZBTB44, DOCK7, COX5A, HMG20B, ADGRG1, EDN1, TRAFD1, WDR48, HLA-B, AGPAT3, CYB561, KBTBD2, DTX2, TRNAU1AP, CTSF, GRN, RABGEF1, DDIT4, BIN2, ECE1, FOXO4, ABHD14A, ITGA4, SEC14L2, PON2, MAP1S, IFT46, RCC1L, BORCS6, WDR37, AP2A2, GPR153, CDKN1A, KCTD5, AIMP2, LAMA4, CLCN3, CDC42EP1, ALDOB, MADD, GSTM1, WNK1, PNPLA8, SRA1, PARL, IGF1R, SMCO4, TOR1AIP1, ARFGAP3, MLH1, PLCD1, MAD2L2, PPT1, DYSF, LMCD1, ALG11, TCN2, CLTC, SNTB2, SEPHS2, GMEB1, NDUFA7, PAM, PEPD, IRF9, LHFPL6, PSMB4, RHEB, FNDC1, SPSB3, SLC12A4, PIP4K2C, BCL7B, ATPAF2, NDST2, MTX1, DHDDS, ASAP3, MMS19, PGLS, SCAMP5, EEF1B2, MTCH2, LIN7C, PSMB6, TBC1D9B, PRRC2C, MED10, NCOA6, ERGIC1, NEURL4, SLC43A2, STT3B, BCKDK, TPST2, RPRD1B, SDHC, RPS11, ABHD2, ANKZF1, CORO1B, CYP2J2, SF3B1, CHD8, TRAPPC2, CAND1, UTP6, RBL2, SMYD4, CSF1R, CLPTM1L, PSMG4, BECN1, ENSA, HYPK, BBS4, VAPA, PRKACA, MYO9B, CXCR5, EMC8, FKBP15, P4HB, VAC14, KDM4B, SKP2, CHTOP, BLNK, SNAPIN, EXOC3, STAM2, KRTCAP2, ARHGDIA, GPKOW, GABPA, DSE, RPL4, ANAPC7, MMP23B, CCAR2, MPRIP, P3H1, EPRS1, COPG1, REV3L, IP6K2, TANGO2, EHD3, TXNL4A, TMEM183A, ECHDC2, CKAP5, HSF1, ANXA11, SYNGR2, UQCC1, LAT2, TRIP4, MRPL28, FBXL5, RTF2, LEPROTL1, ATE1, GPX1, DDHD2, POLR1C, LFNG, PRPF31, CCDC12, PLN, ORM1, KISS1, TXNRD3, RPS6KA3, UNC119, SLC25A20, GORASP1, PTEN, PEX26, SUN2, OPA1, PCSK2, EZR, POLM, KRI1, STX16, PRMT5, MFAP2, PPP1R1A, PEF1, ARIH1, ARPC1B, GTF2I, NAA60, NID1, GPX7, LRRC57, SUPT20H, HOMER3, CCNL2, ARPC5L, POLE, MSN, CLK2, SLC39A13, SNAI1, TNIK, IGF1, NLE1, SRP68, TRMT10B, TMEM43
